Paper: PMC10840222
Source: Rummagene, which extracts columns of genes from supplementary tables. Genes are given as human symbols even where the study used another organism, and not in the table's order.

Column: 40364_2024_571_MOESM4_ESM.docx-0-Entry_name
Genes (9): KRT1, KRT10, KRT18, KRT2, KRT5, NUCLEOLIN, RPA1, VIM, YBX3
